Paper: PMC4426644
Source: Rummagene, which extracts columns of genes from supplementary tables. Genes are given as human symbols even where the study used another organism, and not in the table's order.

Column: 13059_2015_658_MOESM1_ESM.docx-0-Gene
Genes (9): BCAS1, CDKN2A, ERBB2, GRB7, GSTT1, MTAP, SMAD4, STARD3, WNK1

Column: 13059_2015_658_MOESM1_ESM.docx-1-Gene
Genes (24): ADAM32, BCAS1, CDK12, CDKN2A, CDKN2B, ELAVL2, ERBB2, FBXL20, GBP3, GRB7, GSTT1, KANK1, MIEN1, MTAP, PGAP3, PNMT, PPP1R1B, RHD, SLC25A24, SMAD4, STARD3, TCAP, ZNF28, ZNF462

Column: 13059_2015_658_MOESM1_ESM.docx-2-Gene
Genes (26): ADAM32, BCAS1, CDK12, CDKN2A, CDKN2B, DMRTA1, ELAVL2, ERBB2, FBXL20, GBP3, GRB7, GSTM1, GSTT1, HLA-DRB5, HSF2BP, MED1, MIEN1, MTAP, NEUROD2, PGAP3, PNMT, PPP1R1B, RHD, SMAD4, STARD3, TCAP
